Paper: PMC11380775
Source: Rummagene, which extracts columns of genes from supplementary tables. Genes are given as human symbols even where the study used another organism, and not in the table's order.

Column: 40246_2024_668_MOESM2_ESM.xlsx-Table_1-Unnamed_1
Genes (705): SPAAR, ZAN, GCNA, UGT2B4, ITIH2, SIX2, FGF3, DENND4A, ADAMTS12, SCARF2, PCARE, CDH11, JCAD, OR1L8, FAT1, ASH1L, ASB15, ABCB1, LRBA, MELTF, TMEM132B, PRDM2, OR5M3, LMBRD2, MUC4, P2RX1, RXFP2, CLSTN2, LAMB2, TFCP2L1, CYBRD1, MKS1, ANKS1A, DCP1B, DKC1, ISL1, ADGRG4, SKIDA1, ACER3, ALDH8A1, ARMC3, OR5B17, GYG2, SIK2, TMSB15A, MAX, WDR62, PLEKHG2, AMER1, OR11L1, ABTB1, H2BW2, MAGEA3, CYP4F2, EEF1A1, ATP7A, AKAP6, DNTTIP2, COL4A1, KRTAP10-9, CRTC2, TPO, MORF4L2, ERBB4, NEB, COL4A2, UNC13C, SYNE2, OTX2, TTLL10, KIF23, PDZRN4, ZNF579, ABCB5, CTC1, TYW1B, SPATA20, GJA1, HOXB8, LDLRAP1, PMPCA, KCNA1, ANXA7, RANBP9, SYCE3, RELN, PKN2, COMMD3-BMI1, PRAC1, NTRK1, ZNF468, RAB3GAP1, TDG, ADAM21, RNGTT, ZNF92, UPF2, ACAP2, ANKRD20A1, LSG1, KATNB1, NXNL2, ZNF135, ATP13A4, NTNG1, MACROD2, GK, LCN2, ELOVL4, SLC4A8, DNAH11, GUCY2C, ZWILCH, TMEM67, FOXK1, FPGS, ATP8B4, UBAP1, ZNF91, ACTRT3, TRIP10, ZDHHC9, PHKA2, USP26, VPS13B, PPARA, NPHS1, NOTCH1, DNAH5, KHDRBS2, LTBP2, MTMR1, HMCN1, SYT3, TERT, NFATC1, TGFB2, LIFR, BHMT, MED23, PCDHGB6, MYCBP2, IGBP1, NCOA1, GRIK4, CAST, NEMF, HACL2, SMARCC1, MORF4L1, TTC5, UTP4, ACTL7B, ADGRL2, GRIN3A, TMEM14A, FBH1, IL2RG, SP100, ELFN1, SPICE1, SCNN1B, CHPT1, PIK3R5, FAM76A, WDR81, INHBA, ZC3H4, ARHGAP20, CCDC60, TGFBR3, PCDHA2, LRP12, DDAH1, TCF4, VPS13A, LRATD2, GPR174, RGPD4, SLC12A6, PER2, TMEM185A, KCTD15, EGR2, ITFG1, RPAIN, SOX6, NGRN, HMGXB3, PPP2R5D, ADRB1, ADD3, NBPF10, DNAJC25, CUL7, GBP5, ZFYVE27, NXF3, NYX, ZNF12, ELL2, CASKIN1, VCAN, DEPP1, ASB1, PHACTR3, LAMC3, STK31, HMHB1, CASP8, TBCE, MAP3K6, DYSF, FOXRED1, PCDH19, NF1, ANKLE1, ACAD9, ADAMTS7, EOGT, CD2AP, SLA, PLTP, GLB1L3, TEN1, FES, ACOD1, PCSK2, CYTH3, FKBP3, BBX, ZNF43, NBAS, ARMH3, OR4D10, PIKFYVE, ERMP1, MEPE, ADAMTS17, GNPDA2, SRCIN1, TGFBR2, AKAP9, ZNF469, ADAMTS20, CR1, PRR5, TUBG2, ANKRD30B, OR4N2, UNC45B, MEF2A, XRN2, SH2D3A, CAPN9, MYH7, MYH8, SLC61A1, LMTK2, FGD5, RAB11FIP2, DOCK4, GPHB5, SCN10A, TBC1D5, ARFGAP1, LRRC38, RTN1, PLXNA3, MECOM, ZNF709, DARS1, MTTP, ZNF165, PLXNA1, GPR26, MAGEB6, DMKN, DSCAML1, TRPV6, ACAA2, GSTM4, ANP32B, ZNF274, PIP5KL1, HYAL3, BEST4, PCNX2, DAB2IP, GP2, ATP8A1, ZNF585A, IGSF21, ADARB2, LYN, RYR2, TACC3, COL9A1, MYZAP, GPR137B, LRRC40, TEX11, MTPAP, PTTG1IP, BPHL, PSMD11, ITPR3, DLC1, FAM110B, GGCT, MARK1, INSC, UNC5C, GRIN1, SREBF1, GAD2, EDA, FRY, VWF, TAFA2, PFKP, GUSB, EIF2B3, LMF1, PREX2, FBXW7, INTS4, ANK2, GRIA3, SNX19, CSNK1G2, PORCN, SLCO1B1, FPGT-TNNI3K, ANKRD36, AMN, PTPRJ, TMEM132C, SPATA32, TTN, TCF20, PTCH1, SCN4B, EHMT2, PYGM, ZNF32, STUB1, FAM171B, CLEC16A, COL6A3, DNAH1, PPP1R9A, HRAS, VWDE, CTR9, OTOA, NDUFAF7, ADPRS, MAPK4, SLC5A7, DOCK1, CCDC171, CUX1, RGS22, AJUBA, GABRB3, CUBN, RBM42, CLASRP, COL24A1, TPD52L3, TUBA1A, PAXIP1, CD96, NUP133, SULF1, ANKRD18B, RCBTB1, MAST3, CREB3L3, MPRIP, MCCC2, GTPBP4, DHCR7, FAT3, TMPRSS3, CARS1, FLNA, MYO1D, DGKQ, COL22A1, LYSMD3, SLC5A5, HSPG2, NOTCH2, OTOG, CCKAR, VPS8, NOTCH3, MAGT1, GALNT2, CYLD, TCAIM, PLEC, CTDP1, CDHR4, CCNB3, CHM, GREB1L, EML5, PNPLA6, CENPP, PLBD1, TRIOBP, APBA2, IFNA8, GPR132, WDFY4, PARP2, RABEP2, TUBA4A, SALL2, TRIM63, GLYATL1, MCCC1, GATA1, ZNF35, ESRRB, OR1A1, TRDN, DSTN, MAP3K7, PTPN13, WDR48, SLC16A12, ACTN3, CRTAM, DBNL, FMR1, BBS10, ABCD2, RIN2, OR5M10, KLK7, PLPPR4, CFAP47, VEGFA, MPO, DSEL, KCNV1, LIMD1, CLIC2, ACOT1, HTR1A, MYT1, CACNA2D1, ATP7B, FYB2, SNCAIP, STOX1, RERG, FGD4, TMPRSS6, SCRIB, EFEMP1, LARP6, FRMD1, MTBP, SMIM7, ZNF600, GLRA2, SUGCT, UGT2B11, PLPPR1, ZC3H6, RBM15, CTNNBIP1, ZNF763, MROH2B, KIF3A, PIK3CA, SLC26A2, ATP5MG, ALG6, MED25, TMEM132D, RRP12, TARBP2, UBE4B, PCCB, MICU2, CAPZA2, E2F7, HAS1, EGFL6, ZNF750, MYOM1, SMUG1, GABRP, ARHGAP5, BLTP2, PIF1, ADAMTS13, ADAMTSL3, CASP5, THY1, DEAF1, TNS3, ZNF865, STAT5A, KIAA1549L, OSM, YLPM1, PTPN22, SEMA6D, PLCZ1, S100A7A, SPTLC1, MTHFD1, D2HGDH, SOCS7, NCAPG2, RILPL1, LHX3, EXOC3L4, KIF14, TTLL8, ZNF676, LPL, LCK, LRR1, PC, ANKRD30A, HPSE2, KHDC4, VPS16, ARHGAP4, UBE4A, SLC22A3, ZNF804B, TUBB2B, ATRX, LARP4B, ZNF208, FAM3A, ZNF280B, GABRQ, FBXW9, HLA-B, HDX, PCDH10, AMBP, BRPF3, FAT4, GGN, ACSM5, OBSCN, VPS26C, TLN2, ACTR1B, KCNH5, DSCAM, LRGUK, CD19, PTPRT, ATP6V0A2, AR, PDE7A, PRPF40B, SFXN2, FBXO43, SLC22A16, OR10R2, CTH, HLA-DQB1, CYTL1, TPM4, ZKSCAN7, SMARCA1, RET, DDHD1, ITPR2, ODF2, UGGT2, FANCI, WWC1, CPLANE1, COL17A1, AP1S2, VCX, MED12, SLFN12, PEX11B, PTPN2, TAP1, WNK3, CROT, ANKRD30BL, ARMC8, USF3, CCDC178, SCO1, LIPA, HSPA14, DNHD1, NETO2, KCNA3, KANK1, SGSH, UNC13D, MAGEA4, TOE1, MTNAP1, APP, FCN2, NCKAP5L, ATP2C2, AKT2, ZNF738, EIF3D, ABCA8, PTPN11, ZNF76, NRAP, SRPX2, PHLDB2, PRDM5, IQGAP1, PCDHGB1, MYBL1, POLR3K, FHL1, GDI1, HLA-A, MYBPC2, FGD3, SSH2, PSME4, GOLGA1, TMC5, CEP120, AXDND1, PCDHB1, DENND2B, GRM1, B4GALNT2, ARMC9, AFG3L2, RPS6KB1, SERPINB4, FRG1, FANCA, CASP2, LLPH, NCR3LG1, PRSS33, KRT27, CABS1, UBXN6, SPINK5, NR2F1, PRPF18, RPS3, NBEA, HPR, ST3GAL4, PCDHA13, LPIN3, PLXNB2, DICER1, ZNF23, SOS1, SLC6A16, MYH9, PRUNE2, MRE11, BAAT, NLRP13, KIAA1755, KLF15, CTNNB1, JPH3, ITK, CCNE2, ZNF257, CHD9, OR4B1, BRME1, PXYLP1, EBF3, RBBP8, TBC1D15, ITGAV, RP1L1, RSPH1, ZNF227, FER1L6, DNAH3, TACC2, TCN1, DCX, ENTREP1, L1CAM, SMC1A, UGT2B15

Column: 40246_2024_668_MOESM2_ESM.xlsx-Table_3-Unnamed_3
Genes (289): ACOD1, RCBTB1, CUL7, COL22A1, LRP12, PRPF18, ZNF91, CD19, STUB1, MAP3K6, CHD9, HRAS, AKAP6, ANKRD30A, OR4B1, ELL2, GABRB3, BLTP2, PARP2, PHACTR3, AFG3L2, SALL2, VPS13A, NXNL2, BRME1, RPS3, NCKAP5L, ZNF92, TCAIM, KANK1, PTPN2, DICER1, SLA, KHDRBS2, CCDC178, LIMD1, ZNF208, DNAH1, OR1A1, LRRC40, SEMA6D, SLC22A16, NPHS1, PAXIP1, MAST3, CTC1, NUP133, ARHGAP20, PLPPR4, CASP8, COMMD3-BMI1, TRPV6, RERG, ZNF257, ADGRL2, LCN2, ARMC3, CREB3L3, ZNF600, ABCD2, FGF3, TMEM132D, NOTCH1, CABS1, NCOA1, LAMB2, UGT2B11, DNAH11, GAD2, TPO, ASB15, HSPA14, VPS8, PTPN22, MECOM, OR11L1, EML5, ZNF763, TARBP2, LIFR, CR1, BRPF3, HYAL3, LYN, ACTRT3, PSME4, ITGAV, ACTL7B, TACC3, CASP2, FCN2, TGFBR2, FOXK1, TTN, NBEA, CLASRP, PKN2, MICU2, SSH2, CCNE2, ELFN1, TCN1, SLCO1B1, PLEKHG2, ITPR3, TLN2, GGN, EOGT, MPO, SYNE2, TMPRSS6, DNAH3, CTH, TUBG2, RBM42, ANKRD30B, NEB, PXYLP1, MTPAP, ZFYVE27, CYBRD1, MYCBP2, KRT27, KCNV1, KIAA1755, FANCA, OR1L8, PPP1R9A, SLC22A3, NCAPG2, SLC5A5, KLK7, FER1L6, ZNF585A, PRPF40B, FANCI, SLC6A16, TUBB2B, DGKQ, PTTG1IP, TMEM132B, OBSCN, FAM76A, DNAJC25, ZC3H4, NOTCH2, ZNF738, WDR81, TUBA4A, DEAF1, RP1L1, MAX, WDR62, ZC3H6, PCDHGB6, GUSB, HMCN1, ZNF43, PLBD1, PRDM2, TNS3, ACTR1B, FGD4, NTRK1, PTPRJ, ABCB5, EXOC3L4, LMBRD2, IFNA8, DNHD1, FBXW7, LARP4B, ADAM21, OTOA, ASB1, MYH9, ZNF165, GPR26, EBF3, GRIK4, KATNB1, ZNF468, KHDC4, LCK, KCNA1, ANKRD36, PLPPR1, ZWILCH, KCNA3, EGR2, FAT1, RELN, PDE7A, ALDH8A1, PREX2, ISL1, ZNF750, KCTD15, DSEL, CYLD, ATP8A1, LRBA, FGD5, TMEM132C, ZNF280B, OR5M3, EHMT2, NETO2, FYB2, KRTAP10-9, PRUNE2, PLEC, RSPH1, TRIOBP, SCN10A, MED23, GRIN1, KLF15, MAP3K7, STK31, GOLGA1, MCCC2, DHCR7, HMHB1, SOCS7, TEN1, NCR3LG1, PLXNA1, ZNF865, PMPCA, BBX, UNC13C, RBBP8, RIN2, TBC1D5, COL24A1, ZNF469, TBC1D15, ATP6V0A2, ITK, ADAMTS12, FES, AMBP, PIK3CA, DNTTIP2, PCARE, ADPRS, ADARB2, MACROD2, TRDN, SLC5A7, PCDHA2, ITIH2, ABCA8, FGD3, CLSTN2, HPR, ADAMTSL3, CDHR4, STAT5A, UGT2B15, SLC26A2, FKBP3, UGGT2, ZNF76, EEF1A1, ZNF804B, PTPN13, IQGAP1, SIX2, NRAP, CACNA2D1, GRIN3A, ADAMTS17, PLCZ1, OR4N2, SMARCC1, ZNF579, NOTCH3, PTCH1, SLC16A12, DSTN, UBE4B, ACOT1, INHBA, UPF2, ZNF135, FAM171B, ASH1L
